Paper: PMC12873173
Source: Rummagene, which extracts columns of genes from supplementary tables. Genes are given as human symbols even where the study used another organism, and not in the table's order.

Column: 41467_2025_68100_MOESM1_ESM.pdf-13-Antigen
Genes (5): CD4, CCR7, CXCR5, IL17A, IL7R
